Source: Rummagene, which extracts columns of genes from supplementary tables. Genes are given as human symbols even where the study used another organism, and not in the table's order.

Genes (9): TLR1, TLR10, TLR2, TLR3, TLR4, TLR5, TLR6, TLR8, TLR9
Column: v1.xml-Table_3-Molecule

Paper: PMC3289732
